Paper: PMC6504794
Source: Rummagene, which extracts columns of genes from supplementary tables. Genes are given as human symbols even where the study used another organism, and not in the table's order.

Column: Table_5.XLSX-Sheet1-Symbol
Caption: negative strong correlation were selected, correlation coefficient < -0.6, Benjamini–Hochberg corrected p < 0.05 (**Supplementary Table S5**)  Click here for additional data file
Genes (405): A1BG ABCF3 ACAN ACKR2 ACSF3 ADAM11 AHSP AKAP4 ALAD ALG3 ALKBH7 AP5B1 APEH ARHGAP22 ARHGEF19 ARMC9 ARSF ASCL2 ASIC4 ASIC5 ATP13A2 ATP5MJ ATXN7L3 B3GNT6 B4GALNT4 B4GALT7 B9D1 BBC3 BCAN BOLA1 BRMS1 BSPRY C10orf62 C19orf81 C21orf58 C6orf15 CAPS CCDC107 CCDC167 CCDC187 CCDC197 CCIN CCKAR CCNJL CCT3 CD22 CD320 CD3G CD7 CDC34 CDC42BPG CENPV CHCHD2 CHCHD4 CHMP1A CHMP7 CHRNA6 CLCA1 CLCNKB CMC2 CNP CNPPD1 CNPY2 COA4 COA8 COL11A2 COL9A1 COPS3 COPS9 COX7C CPT1C CRABP1 CRADD CRB2 CRNN CRYBB3 CTNND2 CYP21A2 DDX1 DEFA4 DNAH17 DNAH2 DNAJB8 DNAJC2 DNASE1 DNPH1 DUSP3 DVL2 ECSIT EIF2B4 EIF2B5 EIF3H EIF3I ELOB ELP6 EPN1 EPO ERCC2 ESD ESRRA FABP1 FAM171A2 FAT2 FBXL19 FCRL2 FGF22 FGF3 FGL1 FHAD1 FKBP10 FMNL1 FOXA3 FOXC2 FOXJ1 FTCD FUT2 FUT7 FZD2 GALNT9 GEMIN7 GFOD2 GLI2 GLTPD2 GNAT1 GNPAT GOLGA6L2 GPR153 GSTZ1 GSX1 GUCD1 GYPC H1-3 HAX1 HBM HCCS HDAC11 HES7 HHLA1 HJV HMCN2 HOXC11 HPCA HPS6 HRH3 HSBP1 HSD17B10 HSD17B14 HSF1 IGFALS IGHMBP2 IL34 IL38 INHA JOSD2 JTB KAZALD1 KCNA10 KCNA7 KCNH2 KCNH6 KCNIP3 KCNJ10 KCNJ4 KCNK16 KCNK17 KCNK7 KCP KDM1A KIAA1614 KIFC1 KLHL10 KLK7 KRT72 KRT81 LGALS9 LHX4 LMAN1L LMAN2 LPIN3 LRP3 LRRC3 LSM1 LSM10 MAD2L1BP MBLAC1 MCHR2 MEGF8 METTL23 METTL25B MEX3A MGAT3 MLXIPL MMP9 MPPED1 MRM1 MROH2B MROH6 MRPL11 MRPL17 MRPL20 MRPL27 MRPL33 MRPL34 MRPL45 MRPL46 MRPL48 MRPL51 MRPL55 MRPL58 MRPL9 MRPS16 MRPS17 MRPS18A MRPS21 MRPS26 MRPS33 MRPS9 MSL3 MTLN MTNAP1 MVK MYL7 MYO7B MZB1 NAA38 NCOR2 NDUFA8 NDUFAF6 NDUFAF8 NDUFC1 NECTIN4 NEIL1 NEUROG1 NFKBIL1 NGB NKIRAS1 NLGN3 NLRP12 NPAS1 NPBWR1 NPFFR1 NPPA NSMCE1 NTN1 NTRK1 PANX2 PAQR4 PARP10 PCDHA10 PDCD11 PDCD5 PERM1 PFDN5 PHB1 PIGQ PIK3R2 PLCH2 PLEKHG5 POLR2F POLR3H POP4 POU2AF2 POU3F4 PPAN PPFIA3 PPM1G PPP1R37 PPP1R3F PPP2R5B PRADC1 PRLH PRR15 PSD PSMA7 PSMB10 PSMB5 PSMB6 PSMG4 PTGES2 PTGIR PTRH1 PTRHD1 RASAL3 RBM38 RBPJL RECQL4 RETN RHOT2 RIN3 RNF43 ROM1 RP9 RPP25L RPS19BP1 RRP36 RSPH6A RTEL1 RTN4RL1 S1PR4 SAT2 SCUBE1 SDF2 SDHB SEBOX SEC13 SF3B5 SFTPC SHARPIN SHCBP1L SIPA1 SLC11A1 SLC12A9 SLC22A12 SLC22A31 SLC27A5 SLC29A4 SLC6A17 SLC7A4 SMIM1 SMPDL3B SNRPD2 SNRPD3 SNTA1 SNX33 SP5 SPACA9 SPAG7 SPATA31E1 SPDEF SRL SSC4D SSTR4 STOML2 SUN3 SUPV3L1 SYDE1 TBC1D16 TBC1D21 TBKBP1 TEKTL1 TELO2 TEX2 TEX264 THAP8 TIMM23 TIMMDC1 TMC6 TMED8 TMEM129 TMEM132A TMEM151A TMEM223 TMUB1 TNK1 TNPO3 TOMM7 TONSL TOP3B TOR4A TP53TG5 TP73 TPMT TPRN TRIB3 TROAP TRPM5 TRPV2 TRPV5 TRPV6 TTC7A TTLL6 TTLL9 TUBA8 TUSC2 UBE2J2 UFSP1 UFSP2 UQCC3 UQCC6 UQCR11 URM1 USE1 UTF1 VAV2 VPS26B VTI1B WDR90 WNT3 YIF1B ZBED3 ZBTB47 ZC3HC1 ZDHHC16 ZDHHC19 ZFP57 ZG16B ZNF219 ZNF32 ZNF358 ZNF511 ZNF672 ZNF688 ZNF710 ZNF76 ZSCAN21

Column: Table_4.XLSX-DGE_9103_OvsY_sed-Symbol
Caption: DEG Standard t-test was performed. Lists of the top DEG are in Supplementary Tables S1–**S4**  Click here for additional data file
Genes (311): AACS ACHE ACTC1 ADI1 AHNAK AIG1 ALDH2 ALDH6A1 ALDH9A1 AMMECR1L AMPD1 AMPD3 ANOS1 APLNR APOO ARFGAP2 ARHGAP36 ARRDC2 ASB12 ASS1 ATOSA ATP1B4 BCL6 BEX2 BLOC1S1 BNIP3 BPGM BTG2 C1R C1orf115 C3orf18 C6orf136 C9orf85 CALM1 CALML6 CARNS1 CCDC28A CCDC3 CCDC69 CCN5 CDC42EP3 CDKN1A CDKN1C CEBPB CEBPD CENPV CHRNA1 CIAO2A CKMT2 CLK1 CMC2 CMSS1 CNST COA7 COQ3 CRK CSDE1 CTSF CYP27A1 DAAM2 DCUN1D1 DDAH1 DDIT4 DDX50 DENND5A DEPTOR DERL1 DIPK1A DLK1 DMRT2 DOP1B DPF2 DUSP1 DUSP3 ECD ECHDC3 EFEMP2 ENAM ENDOG ERRFI1 ESRRA ETS2 FABP3 FAM13C FAM149A FAM171A1 FAM178B FAM78A FARP1 FBLN5 FEZ2 FGGY FILIP1 FKBP5 FLRT3 FOXO3 FRZB FZD7 G3BP2 GABARAPL2 GADD45A GBP2 GIMAP7 GJA1 GLUL GNPDA1 GPX3 GSDMC GTF2I GTF2IRD1 H1-0 H2BC21 H3-3B H4C3 HACD1 HBP1 HDAC1 HDAC4 HEATR5A HEXIM2 HMGB2 HNRNPA1 HNRNPA3 HNRNPH3 HOXA4 HOXA5 HOXB2 HS3ST5 HSF2 HSPB6 ID1 IDH1 IDI2 IER5 IGDCC4 IGF1 IP6K3 IRS2 JUN KBTBD11 KCNQ5 KDR KLF15 KLF5 KLF9 KLHL18 KLHL40 LAMA2 LGR5 LIMCH1 LMO1 LMOD2 LOXL4 LRP1B LSR LYPLA1 MAN2A1 MAP1LC3B MAP3K5 MAP3K7CL MAP6D1 MCL1 MGP MIX23 MLEC MLYCD MPHOSPH10 MPPED2 MT1X MT2A MTFP1 MTLN MYC MYF6 MYH8 MYLK3 MYLK4 MYO5C MYOC MYOZ2 NAMPT NEDD1 NEFM NFKBIA NMI NNMT NOP56 NR1D1 OLFM1 OLFML3 ORAI1 OSBPL6 OSER1 OTUD1 OTUD6B OXCT1 PCYOX1 PDE7A PDGFC PDK4 PDLIM1 PDLIM3 PDP1 PERM1 PFKFB3 PHYHD1 PIAS1 PIK3CA PIP4P2 PKM PLCE1 PLEKHF1 PLIN2 PMEPA1 PMP22 POMC POU5F1B PPARGC1A PPDPF PPDPFL PRNP PRRX1 PSMD5 PSTPIP2 PWWP3B QRICH2 RAB10 RADX RAP2A RASL12 RASSF3 RBFOX1 RBM20 RBM28 RBM39 RETREG1 REXO4 RFLNB RFTN1 RHOB RIMOC1 RNF135 RRAD RTN4IP1 RXRG SCARB2 SCN4B SCUBE2 SELENOM SERPINE2 SERTAD1 SESN1 SFXN4 SGK1 SH3KBP1 SHISA4 SKAP2 SLC16A10 SLC16A3 SLC25A33 SLC38A2 SLC6A8 SLC7A2 SLC7A7 SLIT2 SMTNL1 SOCS2 SPPL2A ST3GAL5 ST8SIA5 SYNPO2 TAF1D TBC1D1 TCAP TENT5C TFRC TIGAR TLE1 TMEM220 TMEM245 TMEM266 TMEM70 TMTC1 TNNT1 TOB2 TOMM40L TP53INP2 TPI1 TPPP3 TRIM63 TRMT112 TSC22D3 TSPAN8 TST TSTD1 TUBB4B TUBG1 UCHL3 UCP2 USO1 USP54 USP6 VLDLR WWP1 YPEL3 YTHDF2 ZBTB16 ZC3H3 ZFAND5 ZFP36 ZNF428

Column: Table_3.XLSX-DGE_ctrl_vs_imm-Symbol
Caption: which we considered relevant for our bed-rest study (list of the top DEG in **Supplementary Table S3**)  Click here for additional data file
Genes (94): ACSL1 ACSL3 ACTA2 ACTC1 ACTN2 ACTR3 AMOT APOD AQP4 ASAH1 ATP5F1C ATP5MC3 ATP5MG BCLAF1 CALM2 CASQ2 CAV2 CCN2 CCT5 CCT8 CD9 CEBPD CITED2 CKMT2 CSRP3 CYB5R1 DDIT4 DPYSL3 DYNLL1 DYNLT1 FABP4 G3BP2 GADD45A GSTO1 HAT1 HNRNPA0 HNRNPH3 HSP90AA1 HSPA2 HSPA8 IDH3A IDI1 IFRD1 KLHL21 LAPTM4B LDHB LIMCH1 LPL LYPLA1 LYRM1 MLLT11 MORF4L2 MPC2 MT1X MT2A MYH3 MYL12A MYL6B MYOM2 MYOZ2 NDUFB3 NDUFB5 NDUFS4 NR4A1 PALLD PDE4B PKIA PLN PPP1R2 QKI RBP1 RECQL RTL8C RYR3 SEC61G SEMA3C SEPTIN10 SERPINB3 SLC16A1 SLC16A3 SRSF7 SSB TMED5 TOB1 TSC22D3 TSPAN8 TUBA4A UBE2E1 UCP3 VDAC2 VEGFA VTI1B WNK1 ZFP36

Column: Table_2.XLSX-t-test_basal_retrained-Symbol
Caption: upregulated with respect to immobility (list of the top DEG following post-inactivity exercise in **Supplementary Table S2**)  Click here for additional data file
Genes (489): AAK1 ABCC12 ABCG4 ABHD11 ABHD17C ACOT11 ACSBG1 ACSL1 ACSS1 ACTL9 ADAMTS1 ADAMTS4 ADAMTS9 ADGRB2 ADGRF3 ADH1A ADH1B ADH1C AFG1L AJAP1 ALAS1 AMOT AMOTL1 ANGPTL1 ANK3 ANKRD2 APLN APOBEC3F APOBEC3G APOLD1 ARHGEF37 ARMC2 ARSJ ART3 ASPM ASS1 ATF3 ATP1A1 ATP5F1E ATP5MC1 ATP5MC3 BCKDHB BCL2 BCL2L11 BCO2 BDH1 BDNF BHLHE22 BICD1 BIRC5 BLTP1 BMF BOLA3 BOLL BORCS8 C11orf96 C1QTNF12 C2CD4B C3 CA13 CALHM5 CAPN6 CBR1 CCDC171 CCN1 CCN2 CCNB2 CCND1 CCND3 CD274 CD36 CDC45 CDCA7 CDK1 CDKN1B CDKN3 CDT1 CEL CENPF CEP41 CEP55 CGREF1 CKB CKMT2 CLEC2L CLIC6 CMBL CNKSR3 CNST COL15A1 COL18A1 COL4A1 COL4A2 COL4A3 COL5A1 COL5A3 COL6A6 COL7A1 COLQ COMP COMTD1 COQ2 COX7A2 CPAMD8 CREB5 CRIM1 CRYGD CSRNP3 CX3CL1 CX3CR1 CXCL14 CYCS CYP2E1 CYP4B1 DCLK3 DCX DDI2 DENND2C DEPP1 DEPTOR DIO2 DIPK2B DIRAS1 DIXDC1 DLGAP5 DNAI3 DNAJA4 DOK6 DPH2 DRC1 DRC10 DUSP1 DUSP6 DYNLT5 ECH1 EFR3B ELOVL5 EMP1 ENPEP ERCC8 ERICH4 ETNPPL ETS1 EXTL1 F2R FAM184B FAM216A FANCI FASTKD1 FASTKD4 FAT1 FBXL22 FBXL4 FBXO16 FGF1 FGF9 FKBP1A FKBP5 FNDC3B FNDC4 FOSB FOXM1 FOXP2 FYB2 G0S2 GAB1 GAL3ST1 GALE GALNT14 GALNT15 GALNT16 GALNT6 GAS2 GASK1B GATD3 GEM GGH GGT7 GK GLRX2 GOT1 GPD2 GPR107 GPR19 GPR4 GPSM2 GPT GRB10 GRIN2C GSDME GUCY1A2 H2AC19 H2AC20 H2AC21 H2AC6 H2AC7 HEMK1 HEY1 HEYL HMGCS2 HMGN5 HMOX1 HPR HS3ST5 HSPA4L HSPB6 ID3 IGF1 IGFBP2 IGSF11 IGSF21 IL34 IL6R INAVA INKA1 INPP4B IQSEC2 JADE2 KANK4 KAZALD1 KCNC1 KCND3 KCNE4 KCTD15 KCTD8 KDR KIAA1549L KIF15 KIF20A KIFC1 KITLG KLF10 KLF4 KLF6 KLK10 KRTAP13-1 LAMA4 LAMB1 LAMB3 LDHB LDLR LIPG LMOD1 LOXHD1 LOXL2 LOXL3 LPL LRRC10B LRRC3B MAFF MAMDC4 MAPRE2 MARCKSL1 MARS2 MATCAP1 MCAM MED13L MEOX1 MEST MLF1 MLXIP MLXIPL MMP15 MOB3B MRM1 MROH7 MRPS12 MSI2 MSRB1 MSTN MTFP1 MTHFD2L MXRA5 MYH7B MYL12A MYL12B MYL6B MYLK2 MYO19 MYOZ2 N4BP2L1 NAV2 NDC80 NEDD4L NEDD9 NELL1 NFATC2 NHS NID2 NINJ2 NIPA1 NMRK2 NOS2 NPPA NR4A3 NRP1 NSUN3 NUDT10 NUDT6 OIT3 OLFM4 OLIG1 OR51G1 OR7A17 OSBPL10 OSBPL3 OTUD1 OXCT1 P2RX5 PAQR9 PBK PCDH17 PCDH8 PCDHA11 PCLAF PDE4D PDE4DIP PDGFB PDZRN3 PELI3 PENK PFKFB3 PGA3 PGM2 PHACTR3 PHLDA1 PIGW PIMREG PITPNM1 PLCXD3 PLEKHG2 PLIN5 PLXDC1 PLXNA4 PPARGC1B PPDPFL PPIF PPM1H PPP1R1C PRDM1 PRELID2 PRKAG2 PSRC1 PTCHD1 PTN PTPN20 PTPRO PTTG1 PXDN PYGO1 RAB10 RAB15 RAB17 RAB30 RAB6B RAB7B RAD54L RARRES1 RBM26 RBM43 RBP1 RC3H1 RET RFTN1 RFX3 RGS16 RHBDL2 RHOBTB1 RHOD RHOT1 RIPOR2 RND3 RORA RORC RTL8C SAMD11 SAMD14 SDHC SEMA5B SEMA6A SEPTIN11 SERPINE1 SERPINH1 SERPINI1 SF3B4 SH2D1B SH3RF2 SHBG SHCBP1L SIAE SIPA1L2 SIPA1L3 SLC12A4 SLC14A1 SLC25A15 SLC25A18 SLC25A22 SLC25A25 SLC26A9 SLC35F3 SLC38A1 SLC38A4 SLC41A1 SLC43A1 SLC43A2 SLC4A11 SLC7A7 SLCO5A1 SNED1 SOX13 SP5 SPAG17 SPAG5 SPATA22 SPRED1 SPRY4 SPSB1 SPTBN5 SPX SQLE SSTR2 ST8SIA5 STAMBPL1 STC2 STON2 SYDE2 TACC3 TAFA5 TCEAL7 TEDC1 TEDC2 TENM4 TFEB TFIP11 TFPI2 THBS3 THBS4 TIGAR TIMM8A TLR7 TM4SF18 TMED4 TMEM108 TMEM163 TMEM171 TMEM184A TMEM217 TMEM33 TMSB15A TMTC1 TNFAIP3 TNFAIP6 TNFSF10 TOMM40L TP53I11 TP53I3 TP53INP2 TP63 TPM4 TPRG1 TRAF4 TRIL TROAP TSPAN2 TSPAN8 TSPAN9 TSPYL2 TUSC3 TYMS TYRP1 UBE2C UCP3 UHRF1 ULBP2 USP6 USP6NL VANGL1 VGLL2 VWA1 VXN WFIKKN1 WNT4 XPO4 ZBTB16 ZDHHC23 ZNF541 ZNF556 ZNF608 ZNF704

Column: Table_1.XLSX-t-test_basal_annot-Symbol
Caption: of the DEG Standard t-test was performed. Lists of the top DEG are in **Supplementary Tables S1**  Click here for additional data file
Genes (569): AAK1 ABCB4 ABCC4 ABCG1 ABHD1 ABHD11 ABHD2 ABTB3 ACAT1 ACOT11 ACSL1 ACSL6 ACSS1 ACTC1 ACVR1 ADAM23 ADAMTS14 ADAMTS9 ADGRG6 AFF1 AHI1 AKAP19 ALOX15B ALPK3 AMOT ANGPTL2 ANKRD2 ANKRD42 ANKRD50 ANKS1B ANLN ANO1 ANTXR1 APCDD1L APLN APOC1 AQP4 AQP7 ARB2A ARHGAP24 ARHGAP28 ARHGAP32 ARHGAP36 ARRDC4 ASIP ASS1 ATAD5 ATP5MC1 ATP5MC3 ATP5PB BACH2 BCAR3 BCKDHB BCO2 BDH1 BOLA3 BPNT2 BRWD1 BUB1B C1QA C1QTNF3 C2 C20orf96 C5orf34 CA14 CACNG8 CALM1 CALML4 CARF CASKIN1 CASQ2 CBLB CCDC15 CCDC150 CCDC171 CCDC39 CCDC62 CCDC89 CCDC93 CCL18 CCL2 CCNG2 CCSAP CD36 CDC14C CDC42 CDC42EP3 CDH4 CDHR5 CDKL1 CFAP119 CFAP95 CFB CGA CHAD CHCHD3 CHRNA1 CHRND CHST1 CIAO2A CISD2 CIT CITED2 CKB CKMT2 CLEC10A CLIC6 CNNM4 COL1A1 COL1A2 COL4A3 COL4A4 COLQ COMTD1 COQ10A COX7A2 COX7B CPT1B CPXM1 CPZ CRMP1 CRTAP CRTC1 CSHL1 CSPP1 CSRP3 CST6 CTH CTHRC1 CTNND2 CTSK CXCL11 CXCL9 CYCS CYP19A1 CYP3A7 DCANP1 DDR1 DENND2C DGAT2 DHRS7C DLST DMRT2 DNAJA4 DOK6 DPP6 DSEL DUSP10 EAF1 EFCAB6 EFCAB7 EFR3B EHMT2 EIF4G3 ELL3 ELOVL5 ENAM ENOX1 EP400 EPHB3 EPSTI1 ERBB3 ERC1 ETFB ETNPPL ETV7 EXTL1 F7 FABP3 FAM120A FAM124B FAM20A FAM76A FANCD2 FARSB FASTKD1 FASTKD4 FBLN7 FBXO2 FLRT3 FOSL1 FOXP2 FST GADD45A GADD45B GAL3ST1 GAL3ST3 GALNT14 GAS2 GAS7 GBX1 GCHFR GDA GDF10 GDNF GFRA2 GIPR GNA14 GNG5 GOLGA3 GOLGA8A GOLM1 GOT1 GPA33 GPD1L GPD2 GPM6B GPRC5D GPT GPT2 GRAMD1B GREM2 GSC GSDME GXYLT2 HAVCR2 HDC HDDC3 HECTD4 HEXIM1 HK2 HMGCS2 HMMR HOOK2 HRH1 HS3ST5 HSD11B1 HSPA4L HSPB7 HYAL1 HYCC1 IDI1 IDI2 IGFBP2 INSL3 IRAK4 IRF7 ISOC2 ITGB1BP2 ITPKA IZUMO4 JAKMIP3 KALRN KCNC1 KCNC4 KCND2 KCND3 KCNJ16 KCNMB3 KCNQ5 KHDC1 KIAA0040 KIAA1549 KIAA1671 KIF11 KIF26B KIT KLF15 KLF5 KLHL34 KLHL35 KLHL4 KLHL40 KRT80 KRTCAP3 LAMP3 LDHB LGI1 LILRB5 LIPE LMCD1 LONRF3 LPL LRRC25 LRRC38 LRRC56 LRRN3 MACROD2 MAGED4B MAN1A2 MAP1A MAP1LC3A MAPK13 MAPRE2 MAST3 MBOAT2 MCRIP2 MDH1 MDK MEGF10 MEIS2 MEIS3 MKRN3 MLXIPL MLYCD MMP1 MMP15 MOGAT3 MPC1 MROH7 MRPL12 MRPL41 MRPS12 MRPS18B MS4A6A MS4A7 MSR1 MSTN MTFP1 MTFR2 MTHFD2L MYB MYBBP1A MYH4 MYH7B MYH8 MYL10 MYL12A MYL12B MYL3 MYL4 MYL5 MYO15A MYOC MYOG MYOM3 MYOT MYOZ2 NAA38 NCAM1 NCAPG NDUFB10 NDUFB3 NEDD4L NEFM NEU4 NEURL3 NINJ2 NLGN4Y NME9 NMRK2 NPFFR1 NPLOC4 NR0B2 NR4A3 NRL NRP1 NRXN3 NSD1 NUAK2 NUCB2 NYAP2 OIP5 OLFM1 OLFML2B OLIG1 OSBPL3 OSBPL7 OXNAD1 OXTR P4HA3 PAIP2B PANK1 PANK2 PAQR4 PAQR9 PCYT2 PDE11A PDE4B PDGFRA PDK4 PDLIM2 PEG10 PERM1 PFKFB2 PGAM2 PHF21B PHLDA1 PIK3R1 PIK3R3 PITPNM1 PKD1L1 PKIB PLCE1 PLIN4 PLIN5 PLN PLPP5 PLTP PLXNA4 POC1A POLE2 PPARA PPARGC1A PPIF PPM1J PPP1R16A PPP1R1C PRKAG2 PRKAG3 PRND PRODH PRR14L PRSS50 PSD3 PTGDS PTN PTP4A1 PTP4A3 PTPN20 PTPRH RAB3GAP1 RAB42 RAD9B RAPH1 RBM26 REPS2 REST RETSAT RFLNA RGP1 RGS3 RHEX RHOBTB1 RIN1 RIPOR2 RMDN2 RNF19B RNF215 ROBO1 RORA RPP25 RRAD RSPO3 RTN4IP1 RUBCNL RUFY3 RUNX1 S100A13 S100A2 SAA1 SAA2 SAA4 SACK1H SAMD11 SBF2 SCGB1D1 SCGB1D2 SCN2B SDHC SEMA3F SEPTIN5 SERPINA3 SERPINB8 SFRP2 SGK1 SH3KBP1 SH3RF2 SHISA3 SHOX2 SIGLEC11 SIRPA SIX6 SKIL SLAMF8 SLC16A1 SLC16A3 SLC16A6 SLC22A13 SLC22A3 SLC25A30 SLC25A4 SLC26A9 SLC30A4 SLC35F3 SLC38A1 SLC38A4 SLC41A1 SLC4A11 SLC4A3 SLC4A4 SLC7A1 SLC7A6 SMCO2 SMPD3 SMPX SNAI3 SORBS1 SORCS2 SOX3 SOX4 SOX6 SPMIP6 SPNS1 SPTSSA SQLE SSH2 ST8SIA5 SUPT3H TANC2 TBC1D32 TBC1D8 TCTN1 TECRL TENT5B TEP1 TEX12 TGFB3 TGIF2 TIGAR TIMM8A TIMP4 TIPE3 TJP3 TLCD5 TLR7 TMEFF2 TMEM108 TMEM120A TMEM126A TMEM164 TMEM171 TMEM178A TMEM179 TMT1B TNFRSF19 TNNI3 TNNT2 TOB1 TOM1L1 TOMM40L TP53INP2 TP63 TPI1 TPM3 TPX2 TRMT44 TSPAN8 TSPYL2 TST TTC39B TUBA8 TUBB3 TWF2 TYRP1 UBD UBE2W UBXN11 USP27X UST VCAM1 VEGFA VGLL2 VMP1 VSNL1 WDR62 WNT4 WWC2 XPO4 YPEL1 ZBTB24 ZC3H11A ZEB2 ZNF286A ZNF385D ZNF462 ZNF541 ZNF682 ZNF93
